Paper: PMC8054733
Gene lists read by software from the paper's tables and supplementary files (Rummagene). Names were converted to human gene symbols, whatever the organism studied; row order is not kept.

Column: peerj-09-11146-s002.xlsx-pane_1-The_genes_by_pan-cancel_panel_sequencing
Caption: the HiSeq 3000 sequencing system (Illumina, Inc). The genes of panel are listed in **Supplemental Material 2**  The genes of pane l  Click here for additional data file
Genes (197): ZSCAN1, CNTN5, BRINP3, TP53, WSCD2, DDI1, BRCA1, KEAP1, ITSN1, DNTTIP1, ZIC4, MAP2, BRAF, ZC3H12A, CYBB, EPHA5, CDKN2A, ADAMTS12, DCAF12L2, HEBP1, AVPR1A, NRAS, MAP7D3, SLPI, CPZ, VPS13B, KRAS, ASTN2, LRRTM4, TRHDE, LRP1B, RIN3, MYH7, KIF19, PAX6, NMUR1, SLITRK5, SMAD4, ROS1, KIT, MYT1L, DCSTAMP, PGK2, NXPH4, KCNC2, IL7R, SLC18A3, PHACTR1, FCRL5, PDGFRA, NAV3, HCRTR2, GRM5, TNFRSF21, CSMD1, HECW1, PLPPR4, GPR139, DCAF4L2, NPAP1, SOX9, ZFPM2, ZNF521, CTNNB1, GJA8, GALNT17, C6, USP29, UGT3A2, CRMP1, TNN, UGT1A1, BRINP2, FBN2, CPXCR1, CNTNAP2, DMD, CHRM2, HS3ST4, TIAM1, SV2A, GRM1, BCHE, ACTN2, LRRTM1, DLGAP2, TMEM200A, KLHL31, SLC8A1, HTR2C, KCNA5, TBXT, ST6GALNAC3, SEMA5B, CDH18, HTR1A, HTR1E, KIF17, LTBP4, DCAF12L1, CACNA1E, SLITRK1, ABCG2, DSCAM, KCNJ3, KCNB2, C6orf118, INSL3, PIK3CA, HACD1, DSC3, GSX1, P2RY10, CDH12, FBXL7, DPYD, ZIC1, TRPS1, APC, CDH9, KCTD8, USH2A, LRFN5, NLGN4X, NEUROD4, PDZRN3, FOXG1, PIK3CG, RNASE3, FAM135B, FRYL, GARIN3, HS3ST5, MTX1, HCN1, GRIK3, EPHA6, SLC39A12, BRCA2, PREX1, NLRP3, SLC6A5, CSMD3, SPTA1, LRRC7, OPRD1, IFI16, EGFLAM, GRIA2, ROBO2, GRIN2B, NOL4, FAM151A, GBA3, ITGA10, EGFR, BPIFB4, WIPF1, ALK, NRXN1, RET, ASTN1, MKRN3, SLITRK4, DOCK3, DCLK1, ABCC5, STK11, CDH8, CRACD, EYS, TNR, ADAMTS16, GRM8, FBXW7, FAT1, KPRP, PDYN, RALYL, GRIN3B, POM121L12, TRIM58, ARFGEF1, MMP16, PCDH15, NFE2L2, NR0B1, PKHD1L1, CTNND2, THSD7A, GBP7, NYAP2, MET, RFX5, ERBB2, CA10, POLE

Column: peerj-09-11146-s003.xlsx-Sheet2-Gene
Caption: patients had tumor burden. NGS sequencing results of 23 AGC patients were included in **Supplemental Material 3**  The NGS sequencing results of 23 AGC patients  Click here for additional data file
Genes (25): GRM5, KPRP, MET, KCNJ3, APC, ALK, ASTN2, LRRC7, POM121L12, DCLK1, MKRN3, CHRM2, SMAD4, ZNF521, DCAF4L2, CSMD3, EGFR, GRIK3, TP53, BRCA2, FBXL7, HTR1E, ERBB2, PIK3CA, KRAS
